Source: Rummagene, which extracts columns of genes from supplementary tables. Genes are given as human symbols even where the study used another organism, and not in the table's order.

Genes (7): LY6H GDF1 CNTN2 OPCML SLIT1 NPTX1 CREG2
Column: molecules-27-07198.nxml--Protein
Caption: TMZ. However, SLIT1 has significant binding energy based on other interactions (Figure 2 and **Table 1**)  Docking interaction of TMZ with the target proteinsSLIT1GDF1NPTX1CREG2SERPINI 1OPCMLLGI 1CNTN2LY6H

Paper: PMC9653723
